Source: Rummagene, which extracts columns of genes from supplementary tables. Genes are given as human symbols even where the study used another organism, and not in the table's order.

Genes (1040): ADCY5, TTK, BST1, VDR, CHRM2, GDI1, ADCY1, EIF2S3, PIK3CD, COX6B1, PDXP, PNPO, NR1I2, APP, CACNA1C, STK17B, IFNB1, MYO1D, HSD3B2, MVK, LRAT, GLO1, SELP, HPRT1, GRM3, HDAC7, UQCRQ, TTPA, GPX4, ANPEP, RORA, CEACAM1, IRAK4, TGFBR1, RARB, PDE3A, APOA2, TYRO3, HDAC9, COL3A1, RAMP2, CLPS, CCL2, PDPK1, NPR1, POLA1, ARAF, LYZ, KCNJ5, SLC22A7, C5, KCNK3, PPARG, ALDH7A1, SLC9A1, MET, MYL12A, MIP, CTSK, PLA2G1B, CYP2B6, SUCLA2, ADRA2A, ABCC5, NISCH, GRIN3A, MAPK10, CRABP1, SLC15A2, ALDH1A1, CHRNA3, CHUK, ADRA1A, PRDX6, KDR, PCYT1B, ADA, GRM1, HSD17B11, PGF, RPS6KA1, TOP2B, SCN2A, PTGDR, HDC, IL6, CUBN, TLR9, IL6R, CXCR1, SLC4A10, PNP, RAP2A, COMP, CSF3R, ITK, CPT1A, PDE4B, COX7C, EGLN1, CD1A, PF4, CNR2, OPN4, CD4, LALBA, PPP2CA, KCNMA1, PPP2CB, PTK2, ESRRA, DUSP6, VKORC1, CYP2A6, ATP5F1A, GGCX, PAPOLA, PFN2, BMP2, CTSG, LCT, PTPN4, ITGAL, PDGFRB, MYH7, SHMT1, ESR1, PIK3R3, TPH1, PTGER3, PTGFR, TNNI3, PTH1R, HIBCH, BCAT2, OPRM1, LGALS3, PROCR, FXYD2, SLC16A8, ALDH1A2, INS, P2RY2, NR1I3, SLC22A5, SRR, F8, CHRM1, ITPKA, DGKA, DHRS4, VCAN, GUCA1A, SLC36A1, CDK7, GSN, UQCRC1, CCL8, TNFRSF1B, LTA, MDM2, CACNA1B, GNAI1, COX7A1, NAGS, KCNA4, GATB, NR3C1, PANX1, HSD11B1, PGR, PIN1, VTN, AGTR1, GRM8, HDAC2, PON3, CREBBP, CHM, TREM1, CDK15, TNNC2, TOP1, GLUL, RAB5A, HGS, TUBB2B, CTH, MGST2, MR1, PSMB2, BPHL, COX4I1, DUT, HPGDS, IMPDH1, PTGS2, ADRA1D, KIF3B, GNB1, FPR1, MGAM, HBG1, CPA1, IGFBP3, LYN, SERPINA1, PTGER2, PROZ, HMGB1, GHRHR, ACADSB, RALA, PRKCB, EFNB2, NR1H3, CHRNA5, PKLR, DHCR7, CKS1B, PDE3B, FABP6, ALAS2, ECE1, PYGB, STAT5B, TSPO, F7, PCSK2, CYP11B2, JUN, DCPS, NRIP1, RNGTT, PTGS1, BPI, FKBP4, M6PR, UQCRC2, CPB1, RARA, ELN, RAN, CHRNE, IL2RG, MAPK12, HSD17B7, MMP14, SLCO2A1, PPP1CC, PLG, OXT, MAPK9, RPL15, CCL20, CRH, IL3RA, ERN1, HNF4G, NDUFAB1, CSNK1G1, GUCY1A2, C1R, CTSB, MAP2, SULT1B1, HIF1A, KIF1A, ATP2A1, LSS, HLA-DQA2, PLA2G2A, CMA1, RHOB, PPP2R2A, RET, IFNG, TH, EPN1, NID1, TNFRSF1A, SMARCA5, PRTN3, DDX6, AGXT, LTA4H, ENOPH1, ATP5F1D, RABGGTA, AKR1B1, CHRNA2, PDE4D, KYAT3, SLCO3A1, MIF, PPIB, RARG, ECI1, SOAT1, MT-ND3, ITGB3, ABL2, MED1, ALB, SMO, REN, CS, SGK1, PRDX2, CHRND, FARSA, SLC22A11, COX5B, XIAP, EEF2, ASS1, AKT2, GGPS1, PLA2G10, LCMT2, ASL, PCSK1, CALR, PPP2R1A, GNGT1, LGALS9, PDE10A, CDK1, FLT4, LGALS2, CPE, DGKD, GRIN2D, TRIM13, PFN1, NEK2, MAN1B1, GSR, PAEP, MAPK1, PLD1, LPL, ATIC, HSP90B1, GSTA1, ISYNA1, S100P, PKIA, CAMK2B, SCPEP1, CHRM4, DBH, CARS1, CDK4, TUBA1A, IDH1, PPP5C, RTCB, COL2A1, PPT1, PRSS1, RNASE1, GSK3B, ADH1A, ECI2, KRAS, ATP6V1C1, GFRA1, ERI1, GFPT2, SYT2, TGFB1, AHCY, MTNR1A, SLC1A3, CNR1, AADAT, VLDLR, DRD4, FFAR1, HRH3, S100A7, GSTM1, SLC25A22, KCNJ6, MAN2A1, CDK6, ACTR3, PON1, RYR1, INPP5B, VAMP2, UBE2D2, BCHE, AKR1A1, SLC51A, MOCOS, ACTA1, S100A1, SLC22A6, CTSS, PYGL, AHR, YARS1, ACSL3, RBP1, ACHE, AGXT2, CLK1, KLK1, RPL23, HDAC1, IDO1, CTSF, ALDH2, AANAT, CAPNS1, PARP1, KCNK9, DMPK, ACO2, ESD, CTSD, CHRM3, DPH5, CACNA1A, PPARD, IFNGR2, HLCS, TCN2, CLCN2, AMD1, CSF1R, DCN, UBB, PROS1, ADAM17, OPRL1, SNX3, PSMD1, QPRT, LY96, LHCGR, HDAC8, HSPA1A, FLT1, RPL11, GDF5, CCNA2, HRAS, DYRK1A, CACNA1D, RBP3, RIDA, GLP2R, DCXR, BHMT, PLIN3, KCNN1, HNF1A, GCGR, GLP1R, BGLAP, PLD2, PRKACB, PRDX5, ACP1, ECH1, CSK, GAPDHS, GM2A, MTNR1B, IDH2, SLCO1A2, DLD, EPHB2, MMP17, NIT1, COX5A, PRKACA, TRAPPC3, MT-CO3, KCND3, SLC10A1, SLC12A5, HDAC6, HMGCR, SIRT3, PRSS3, TNFSF11, HPN, ACVRL1, ART1, CTRB1, SLC6A3, PIK3R2, SLC25A2, DSTN, SYK, LIG3, AQP4, MAPKAPK2, MMP13, CFD, PGAM2, SCN5A, ADI1, HTR1D, PTPRE, DGKG, ADAM28, SCN10A, ARG1, ALDH3A1, SMPD3, INSR, PLOD2, SLC35D1, TUB, EGLN3, PTPN1, DNASE1, GSTK1, SLC6A1, NR1H2, OXTR, CSF2RB, SLC4A5, ADRB1, CD46, RXRB, GRIN2C, FABP1, ORM1, DLG4, ASRGL1, BAG1, GJA1, MS4A1, SCN4B, PLA2G4A, GRIN2B, POLA2, BRAF, SULT2B1, CD52, PGGT1B, SLC6A4, CCND1, CYP19A1, PRKAR2B, HAO1, KLK6, MDH2, MASP2, NCOA2, ALDH4A1, RAD51, HMOX2, ADAMTS5, MMP3, SLC16A2, DNMT1, S100A6, RAMP3, MBL2, TARS1, TF, CD59, CDC25B, SNU13, AKR1C3, FABP3, DGUOK, ESR2, CD86, CSF2RA, CTNNB1, BTK, PDK1, CDC42, ALDH5A1, CROT, LARS1, SUMF2, IGFBP7, GFER, ACSL4, SGPL1, ICAM1, RDH11, MMP11, NPY, ARPC5, NFKB2, EPOR, AMY2A, AKR1D1, ARL5B, ATP6V1A, ADH7, YARS2, HSP90AB1, RAF1, SOAT2, RBP2, MMP10, ETFDH, LSM6, RPL19, CDK16, PLPBP, HPX, CYB5R3, GOT2, QDPR, PAFAH1B1, TUBB4A, HDAC4, PROC, PCCA, HTR1B, PRKCQ, CAMK2A, CYP3A7, NQO2, CD80, GNG2, ABCB1, PNLIP, COX6C, UQCR11, IMPDH2, CACNB2, DHRS11, PARS2, PIK3CG, NFKB1, SYTL4, AQP1, MCCC2, SEPSECS, SLC4A8, PKM, CBS, MDH1, S100A4, ITGA4, COMT, HCK, TUBB4B, GCK, NAE1, TRPV1, CES1, RAP1GAP, FADS1, PTPRB, RFK, SLC25A4, PITPNA, B2M, GAA, LCK, JAK2, PDXDC1, PPARA, KAT5, CPT2, PTGIR, GRB2, HDAC3, DUSP23, SCLY, EGLN2, ACOX1, GLT6D1, C1QC, SMAD2, GCAT, EDNRA, WARS2, ATP6V1B2, TPMT, RLBP1, KYAT1, NAT1, PRKAR1A, CSNK1G2, DMC1, FYN, B4GALT2, POLK, PDC, CDK5, PTGER1, MERTK, CYP2J2, SULT2A1, ARPC2, ALAS1, PARP2, UQCR10, HTR4, METAP2, DAO, THBD, RHOA, A2M, KDM5D, TAOK2, PIK3CA, AKT1, FECH, AMY2B, NOS2, ADK, RBP4, CHRNB1, CLK3, TTR, EDNRB, METAP1, MTTP, FOLH1, MYH11, ARF1, CASP1, PPCDC, SCN1A, F10, UGT2B17, P2RY12, EPX, RDH5, HBB, SIGLEC7, STMN4, TST, AK2, BCKDK, WARS1, AKR1C1, HSPG2, PDXK, PPIG, NR5A1, FHIT, ACAN, EARS2, FCGR2B, UNG, LDHA, SOD2, ATP1A1, ABCA6, CA2, IRAK1, VDAC3, OXCT1, ADSS2, COX7B, RHEB, GCH1, KIT, PPIH, MT-ND2, SLC18A2, RPS6KA5, CAMK2G, ITGB2, GSTO2, BCAT1, SRM, FTL, SCN4A, ELANE, CAMP, CHKB, MSRB2, NAGA, ERBB2, LTF, ANXA1, FAAH, PSMB6, IKBKB, PCCB, DAPP1, PIM1, CDK2, RAMP1, CAST, FGB, NQO1, NPY2R, GRM2, ADH4, FKBP3, CCKBR, UCK2, MMP1, SEC14L2, RB1, HCN2, FNTA, FNTB, SLC4A4, THRB, NMT1, SPTLC1, SMPD1, DDR1, BCL2L1, LMAN1, LAP3, POU5F1, CDK9, PPP2R5C, ESRRG, NR0B1, ADCY2, DDC, TAP1, PLA2G7, ADRB3, IL3, CHD1, CTSH, ZAP70, CD3D, NR3C2, DDX39B, SDSL, ABCB4, THNSL1, CTNNA1, PPP1CA, TUBA1B, CYC1, RXRA, S100A11, HRH2, TAT, SKP1, HTR1A, PPP3R2, RAB7A, PPP3CA, IDE, UROD, RPL37, ADRB2, KCNQ1, NOS3, VCP, RENBP, MAPKAPK3, SYT1, HNF4A, SLC8A1, TEK, UQCRFS1, LCN2, RORB, SAR1B, COX8A, GRK2, SMPD4, DBI, SLC12A2, IFNAR1, SLC23A1, KCNJ3, S100B, MAOB, ERO1B, GC, PARK7, AR, GRIN3B, F5, MYL6B, PDK4, CRABP2, F2, TNF, NSDHL, RPL26L1, RAB9A, RHO, AKR1C2, CACNA1I, SLC25A6, RABGGTB, SYN1, LGALS1, SSTR1, EGF, CD33, TUBB1, WEE1, PTGR1, HSPA8, CTLA4, GGACT, KCNN2, CYTH2, CDK8, SLC22A8, GLRA2, FLT3, GRK3, CREB1, CD3E, NDUFV2, RPS6KA4, PRSS2, CTSL, CELA1, CD3G, P4HB, ACVR1, RAB11A, IL1B, ITPA, MTHFR, ODC1, OAZ2, GOT1, EPHA7, GAD1, HAL, OPRD1, PTK2B, CFB, IL12B, GSTM3, ALOX15, YWHAE, PPAT, CYP2R1, SOD1, NR1H4, KRT8, S100A2, SCN3A, MCFD2, RPL10L, OAZ1, HMGCS1, MAPK8, HSD17B1, ACP5, SLC25A12, MT-CO2, GRIN2A, CYP11B1, HTR1F, IL1R1, KAT2B, GSTA3, AFG3L2, RXRG, CYP3A4, CMPK1, PRNP, KCNN3, SLC25A20, NOS1, PHYH, ACAA1, PRKCI, SIRT5, WAS, GSTA2, SI, NCOA1, GNAS, UBA1, LIPF, BCL2, RDH14, MMP7, PPIF, SFTPD, CFL1, FCGR2A, IL11RA, ABCC1, CYP1B1, TP53, IGF2R, ASIC1, FARS2, ALPL, CYP24A1, LRP2, F9, TNK2, PSMD2, ATP5F1B, MYH14, TLR2, KCNH7, PRMT1, NPR2, PDE6G, SLC6A2, GSPT1, GPT2, AOC1, OPRK1, YES1, ALDH18A1, FKBP1A, MMP26, CDH5, ABCG2, IGF1R, SRC, MAOA, THRA, PDE4C, SLC44A2, NAT2, CASP7, KYNU, TOP2A, PRKCD, ARSA, CYP17A1, LRP1, CYP3A5, RAC1, GLRA3, NMNAT1, PDGFRA, MTOR, FDPS
Column: srep09463-s1.xls-Raidix_Paeoniae_Alba-Symbol
Caption: Supplementary InformationTable S1

Genes (818): ACTA1, ESR1, DDX39B, CYB5R3, CHRM2, MAPK8, IMPDH1, CRAT, GSS, GPX4, SRR, CYC1, GFPT2, SERPINB6, FPR1, CFD, NAE1, ACOX1, MDH2, CPT2, BHMT, C1QB, CHD1, S100P, DARS2, BCAT1, C1R, PLIN3, MDP1, LIPF, PTK2B, CDK4, SLC51A, KARS1, KCNJ3, ELN, C1QA, SLC7A11, CCR5, KCNK9, ALDH7A1, BPI, GNAT1, MMP7, RORA, CYP24A1, PPP2CB, SCN9A, HGS, MC2R, LY96, TNNC1, OPRD1, GRIN2B, PEBP1, PDK4, SLCO3A1, C1QC, RARG, SEC14L2, FXYD2, CXCR1, SNRPA, PDPK1, HRH3, SRC, FGF9, COL3A1, SLC5A7, SNU13, TAT, LHCGR, AK2, SFTPD, CD4, ARPC2, SCN1A, CD3D, NAGS, ADAM33, ESRRA, HSD3B2, GART, CDK9, PAPSS1, SDHB, PTH, FKBP4, ANTXR2, DCXR, CDK8, PARP3, FGB, BTK, PIK3R3, FECH, HRH2, PLA2G10, ATP1A1, HNF1A, ARG1, SDSL, SLC1A4, NR1I3, SOD1, TAOK2, FCER1A, CTNNA1, ARAF, PFKFB4, SLC44A1, HSPA8, SLC25A20, VIM, ANXA1, RPS6KA5, SMAD2, PLA2G1B, CDA, GSN, PIN1, SLC16A6, COX8A, COX7A1, PDE10A, ESR2, ERBB2, PTGS2, AKT1, PLA2G7, STAT5B, QPRT, CHRM5, PRKCD, PRTN3, KCNK3, RAP2A, BDKRB2, PF4, HAGH, GNAI1, MAN1B1, HDAC1, CHKA, METAP2, TLR4, MARS2, ALAS2, INS, HPN, DCPS, NQO1, ATOX1, PPIB, CPT1A, PPP3R1, FARSA, DUT, GCDH, CHKB, INSR, CCND1, ARF6, POLA2, GRM8, C1S, OTC, PIK3CG, HMGB1, GCH1, ACTR3, TACR1, ADRB1, PPP2CA, ADCY5, ASRGL1, KYNU, VDR, CHRND, IGF1R, BCL2, MYH14, CSNK1G2, PLOD2, CYP4B1, RTCB, ATP5F1A, SLC6A5, GLYAT, HDAC2, CTDSP1, PSMD1, MGST2, CYP3A7, SDHD, ATP5F1C, SLC1A1, JUN, PPP1CA, EEF2, LTF, INPP1, PPARA, DYRK1A, SLC16A2, ME2, GLRB, KCNJ6, AKT2, MTOR, SLC22A5, CKS1B, KRAS, NR1H4, PPP3CA, CNR2, GLA, MTTP, PNLIP, F2R, ACHE, CLEC3B, DLD, ANPEP, SDHC, TTR, CKB, HDC, NR5A1, ADRB2, NMT1, UGT2B17, CSK, NAT2, RAN, SRM, FGG, FGFR3, DGKG, AQP1, PAFAH1B1, VDAC1, PYGL, HSP90B1, UBE2D2, ATP6V1B2, BMP2, ATP7B, PARK7, AGTR2, AGXT, AHR, SHMT2, COX5A, HSD17B11, PGR, HLA-DQA2, CFL1, PIK3R2, SPTLC1, PCYT1B, ABCA6, SCN5A, ATP7A, LYZ, MTHFR, HMGCS1, GLP1R, KCNE1, SLC7A4, AADAT, CYB5R1, NFKB2, CD86, VLDLR, EEA1, ADCY1, GLDC, ODC1, SAR1B, NR3C1, PKM, DARS1, THRA, UCKL1, SLC25A13, CCT3, APOA2, PARP1, SLCO2A1, ALDH3A2, WAS, COX6B1, IDH1, ERO1B, GNAS, EDNRA, PCSK2, PRKAB1, SLC15A1, HSD11B1, RBP4, TNNC2, CHAT, PDXP, ADI1, ASL, CD80, RAMP3, MS4A1, FABP1, PPP5C, SLC44A4, AR, GPT, GRM2, APOH, SLC12A4, SIRT3, SOAT1, ITGAV, MMP13, DDC, MAPK1, RXRA, COX7C, ADA, EARS2, CREBBP, OPRK1, AMBP, ENOPH1, CYP2A6, PRNP, PDE4D, SIGLEC7, CLK1, SELP, ALAS1, BCHE, STS, SELE, CDK7, UQCRC2, SLC6A8, ATP5F1D, SERPINC1, MTFMT, PRKACB, DHFR, PPA1, LAP3, UQCRFS1, ACP1, MBL2, THRB, F10, UQCRC1, MAP1A, MASP2, NAT1, AQP4, PDHB, CXCR4, ASS1, SUMF2, MAPK10, KIF1A, IGF2R, CHI3L1, DPP6, UQCRQ, GCGR, MYO1D, NIT1, CRABP2, PPARG, ARG2, LSM6, ESRRG, TRAPPC2, KDM5D, SLCO1A2, ADRA1D, HDAC3, NRIP1, FKBP1A, ACVRL1, UMPS, ACP5, CYGB, SLC3A1, FABP6, SERPINB5, EGFR, F3, NR3C2, GAPDHS, CDC25B, CHRNB2, CGA, PIM1, POU5F1, LARS1, THBD, SLC16A10, A2M, ALB, FGFR1, NPR3, GRK2, BAG1, CEPT1, EGLN1, TUFM, OXT, PNPO, SULT2B1, SOAT2, CHRM1, COX4I1, SGPL1, GRIN3B, CYP11A1, BCAT2, ELSPBP1, RIDA, ADRA1A, PLA2G2A, GOT1, ACVR1, ALDH1L1, UBA1, B3GAT1, FCGR3A, COX7B, ADK, ACSS2, CYP27B1, COMT, GRIN2C, CKMT2, TRDMT1, BAAT, ABCC1, EPHA7, PRDX5, AGTR1, HDAC4, LSS, RAE1, ADRA2A, SGK1, GLO1, GFER, THNSL1, SLC16A5, AHCY, SLC16A3, SMPD3, PIK3CA, CDK1, DMC1, PGM1, FLT1, SERPINE1, ATIC, CHDH, SLC16A1, OXTR, HIBCH, ZAP70, RXRG, FNTB, PGAM2, ACO2, SLC16A8, IDH2, GLT6D1, ISYNA1, HSD17B1, RB1, IARS2, OAZ2, NOS3, VARS1, HK1, PYGB, EDNRB, SERPINA7, CRH, NOS1, CYP51A1, ABCG2, CHRM3, RARA, ADRA1B, CASP1, ASPA, COX6C, HSP90AB1, MED1, NR1H2, SCLY, ITPA, MMP3, DCN, TNFRSF1B, SMO, SLC25A4, ACP3, KCNJ5, GSTA3, ABCB1, FYN, RPS6KA1, AARS2, CDK6, PDHA1, NR1H3, APCS, ADSS2, LCT, SV2A, NARS1, MYH7, PTH1R, F2, PC, SEPSECS, ADRB3, PRSS2, SLC8A1, CARS1, TUBA4A, PRMT1, TRIM13, MOCOS, MME, GRK3, CA12, GFRA1, MTHFD1, VCP, NGF, ASNS, TNFRSF1A, LRP1, RAF1, SMARCA5, PSMB2, HCK, SLC6A4, OAZ1, SERPIND1, SLC7A1, RORB, RAMP1, MT-CO2, NCAN, IFNB1, GPT2, ACACB, SDHA, MT-CO3, GRB2, HNF4G, ALDOB, ETFDH, XIAP, F9, LCK, LIPT1, CTH, CES1, TARS1, ALPL, S100A4, THBS1, SIGLEC1, PIK3CD, TUBB1, ACY3, MTHFD2, LTA, CYP1A1, CA8, OGDH, SULT2A1, GSTA2, NISCH, RBP2, SLC15A2, CYP19A1, DBI, AKR1D1, LGALS1, HIF1A, RYR1, CD2, ABCA3, ACSL4, ALDH2, HARS1, AKR1B1, LDLR, ENO3, ME3, KCNH2, TUBB2B, ASPH, GNGT1, IL1B, PPIF, CBS, HTR4, IFNGR2, GDF5, AARS1, GRIA2, FGA, MMP9, KLK6, PLG, TYMS, MAPKAPK3, FCGR2B, ALDH18A1, FGFR4, VCAN, SHBG, AMT, SLC7A8, SYT1, GCAT, S100A2, PDHA2, UBB, IDE, MTR, S100A11, PLPBP, YES1, FDPS, CYP2B6, ABAT, PTGDR, PDE3B, NMNAT1, NEK2, MCFD2, STMN4, CHRNB1, CHRNA2, TUBA1B, CHRNB4, CREB1, DHCR7, RFC5, ADSS1, DDX6, PCYT1A, RHO, FCGR3B, PYCR3, CLPS, GLRA3, GSPT1, PAICS, AMY2B, RAB5A, KAT5, SULT1E1, CHRNG, AGXT2, OPN4, TTPA, SLC44A2, SLC25A2, CTPS1, OPRM1, ELANE, GPD1, DNMT1, CAMP, RARB, UQCR10, PRKACA, ATP5F1B, PAEP, AKR1C3, CAMK1D, SCN10A, OAT, DHRS11, NPY, SLC25A12, TF, CSF3R, TGFBR1, PRDX6, TOP2B, EGLN3, IARS1, EIF2S3, ITPR1, PGF, MPO, CALR, GAD1, IL5, ACY1, KAT2B, CD209, ALDH5A1, PROZ, NFKB1, RXRB, COX5B, NQO2, NR0B1, SLC36A1, NDUFAB1, HDAC7, PNLIPRP2, IL12B, PLAT, PIPOX, HLCS, CYP3A4, AKR1C2, KYAT3, TAP1, ATP6V1C1, FCGR2A, PTGIR, TGM4, DPH5, CCL20, JAK1, F11, RPL26L1, MMP1, GLYATL1, MDM2, MVK, FARS2, SLC25A6, NDUFB3, CALCR, SLC12A5, NCOA1, NR1I2, HSPA1A, RTN4R, GBA1, OPRL1, RPL11, AKR1A1, CHM, CHRNA1, CHUK, PPP2R1A, CTNNB1, SLC1A6, SERPINA5, KCNH7, CHRNE, PGD, GSTA1, TOP1, ESD, STK17B, PON3, RFK, PKLR, GOT2, HBB, ACAT1, GM2A, HIF1AN, KYAT1, FHIT, LDHA, CTNS, CASP7, DNASE1, TGFB1, SLC25A5, RHOA, GHRHR, SCN4A, NCOA2, PDXK, TOP2A, CNR1, CKM, CEL, CP, CYP17A1, ADCY2, KIT, TUBA1A, RNGTT, PPARD, GET3, P4HB, CROT, LTA4H, RPL23, TP53, ABCC5, SHMT1, PGK1, PPAT, CAD, PDXDC1, GLRA2
Column: srep09463-s1.xls-Radix_Astragali-Symbol
Caption: Supplementary InformationTable S1

Genes (1470): OTC, ADRA1D, TREM1, LAP3, ASL, SULT2A1, UGT2B17, SLC31A1, CYP2E1, HIF1A, CAPN1, GRID1, MASP2, GABRB3, PTS, PIK3R3, PPP1CA, GSN, CAMK2B, CHI3L1, LARS2, SLC1A7, SERPINB5, ME2, HTR1A, RXRB, CHRND, GLS, APCS, CARS2, MAT2A, TRAPPC1, ASPH, EEA1, HRH3, FABP6, CDIPT, ERN1, CYP1A1, LCMT1, RDX, ESRRG, NDUFC2, CAT, THRB, BCL2, HARS1, SLC16A2, INPP1, CAMK2A, NDUFS6, RAD51, FABP3, CBS, ADH4, PPP2CA, AKR1A1, SMO, KCNH2, ASNS, POLE2, LSS, RBP2, AKR1C3, GUSB, ANXA1, HDAC8, SLC16A5, MSRB2, SOD2, SDHA, ITPA, HDAC6, RBP5, CACNB2, PRSS2, DLAT, QPCT, ITGB1, SULT2B1, CHEK1, FGA, STAT5B, ACAT1, BACE1, HTR1B, CTSD, KCNQ1, PIK3R2, HBB, SQLE, DUSP23, HAL, CHM, SCNN1D, CHRM2, PAICS, THRA, NQO2, ALPP, CPT2, AK2, PTGER3, PLD2, PARS2, ALOX5, IL6R, PTPN1, ASS1, C8G, GUCA1A, STS, ITGB3, PSPH, KCNN3, CDA, RAMP3, LDHAL6B, NR1H4, KARS1, UBE2K, CSF3R, JUN, ACE2, COX6C, CAPNS1, SMPD3, PPARG, PAFAH1B3, S100B, CARS1, MOCOS, SHMT1, FLT3, ERI1, GGACT, SLCO1A2, DBH, AMBP, PYGL, FGFR1, AZGP1, CHRNB4, AR, KIT, MIP, NOXO1, SLC7A2, RIDA, SLC16A10, GCGR, ATP5F1D, G6PD, HCK, LGALS2, LRP1, CHRNA3, BPI, APP, STMN4, NDUFV2, PGM1, NRP1, AKR1D1, SELE, KIF1A, PLPBP, IRS1, PLA2G7, PAPSS1, PRKAR1A, DGKG, RAF1, ASIC2, RAP1GAP, AARS2, GRIN2A, AURKA, ATIC, LY96, LTA4H, HRH4, TUBA1B, IGF1, HCRT, ELANE, FGFR2, APOH, CA9, TUBA1C, FURIN, HDAC9, PAPOLA, SULT1A1, GLYATL1, PSMB1, CTNNB1, ESRRA, GCK, SDHD, PPP5C, PDE10A, ARPC2, SLC15A1, ALB, EFNB2, EGLN3, ALAS2, DARS2, C1QA, GRIA3, MDM2, OXT, SPR, ADAMTS5, FST, VARS1, NCR1, ABCB8, GCLC, SLC8A1, NDUFS1, ANTXR2, CTSH, SNRPA, SLC1A3, PRKACB, NMT1, TNNC2, AGXT2, CTSG, CDK1, PIK3C3, CLCN2, PTGIR, CYP2C9, PTGR1, GET3, DDC, SPTBN1, UQCRC2, MGAM, CEL, TLR4, SLC25A20, GABRE, EARS2, GRIN3B, SLC25A12, CACNA1A, LTC4S, PSMA4, TACR1, NR0B1, SLC25A13, AHR, ELN, SLC16A8, CREBBP, SLC4A10, LTF, HSPA5, BCKDK, ODC1, DDX39B, GRM1, ATP1A1, TP53, VDAC1, UCKL1, DNPEP, CYP2B6, SLC25A22, PARP2, COL1A1, QPRT, PPIF, GOT2, PCSK2, PRSS8, ITPKA, TAP1, BTK, GABRG1, LIG3, A2M, OGFOD2, AOC1, AKR1C1, DDX6, SLC44A1, HMGCL, GNB1, TUBB2B, CSNK1G3, ABCC5, YWHAE, AGXT, ITPR1, PVR, KCND2, ECE1, PDC, GLA, UQCR10, ABAT, MAPK1, FAH, EGF, S100A4, CXCR1, CPE, IDI1, MTTP, SCN5A, ADCY1, CYP3A43, SYT2, MTHFD1, FAAH, OPRL1, MMP14, CCT3, GLUD2, ASIC1, GRM8, GLO1, OAT, PNP, KYNU, LYN, RAB9A, LDHB, SYT1, UGDH, CEACAM5, ACACB, MMP2, ACTA1, GABBR2, RDH11, PSMB7, PRNP, PIM1, SORD, GPI, M6PR, CD2, MT-ND2, CALY, NR3C2, SLC23A1, RAB7A, ALDOA, GPHN, SCN2A, AGTR2, PDK4, GLRA3, OAS1, NCOA1, ACAT2, SCARB1, GRK2, ALDH1A2, TNFRSF1A, CSNK1G1, AKT1, CTPS1, NEK2, FCGR2B, CANX, GABRD, TAOK2, GABRG2, GPX1, TBXAS1, GSTA2, CP, NPR3, SLC1A4, CHUK, KRT8, HNF4A, DMC1, UQCRQ, IGF1R, CSF2RA, CYB5R3, FGB, ADRB1, TUBE1, HSD3B2, FCGR2A, MAOA, MAPK8, CACNA1F, HSPA8, GNMT, GDF5, SERPINA6, LDHA, OGDH, AMD1, SLCO3A1, CTSL, SLC25A6, ECI2, COMT, AMY2B, NDUFB10, BAAT, AKR1B1, ITGAL, PPARA, TLR8, KCNQ2, ACVR1, GCH1, RHOB, MAP2K1, SCN4B, OXTR, PLA2G1B, ALDH4A1, CD80, RALA, COL3A1, ACSL4, SGPL1, KCNJ5, PGK1, XIAP, CD247, MPO, PDE4C, FSHR, FKBP4, IRAK1, NCOA5, KAT5, COX7B, FABP4, CMAS, PTGS2, NISCH, NFS1, EEF2, RAP2A, ATP5F1C, ACY3, GZMB, KCNE1, COPG1, PSMB6, APRT, CCL2, ANG, PSMA7, MTNR1B, WAS, ITGAV, YARS2, RARG, MAOB, ARAF, UAP1, CYP4B1, PPP3CA, LARS1, PRKCQ, NDUFB3, RABGGTA, SLC6A2, HSPG2, LYZ, PARP1, MYO1D, KCNJ6, P4HB, ENO3, GNGT1, CROT, ABCC3, HDC, SLC1A2, CCL8, ANXA5, AOX1, GRIA4, MCAT, DECR1, PTPRE, GSTK1, ATP6V1C1, CPA1, PSMA2, NPR2, PGF, APOM, PPT1, MMP26, PAEP, PGR, TUBA1A, DUT, PLOD1, SMPD1, CACNB1, GABRR3, AANAT, SLC15A2, LCN2, P4HA2, ADA, CLK1, ORM1, PSMA5, NR1I2, GRIN2B, SGK1, GOT1, ACADSB, ABCC1, PON1, ALKBH2, PRKCD, RPS6KA1, IL2RA, NR1H3, MS4A2, RAN, PSMB5, MMP10, CACNB4, GNG2, HMGCR, ALDH3A2, BMP2, PSMD1, APOE, KCNK1, BGLAP, OGFOD1, PNLIPRP2, PIK3CA, CPT1A, MMP8, CAMP, GPX2, CHRNA4, CANT1, OXCT1, ALDH3A1, KCNK9, LCT, PPP2R5C, CPQ, CYB5B, HNF1A, ACTR3, GFRA1, COX4I1, LMAN1, LPL, CFL1, ABCA3, BAG1, CAMK2G, HTR1F, DPH5, HDAC7, SDHC, GBA1, PDE1A, FXYD2, GABRG3, SLC7A11, DCXR, DUSP6, CD3E, DDR1, RNASE3, GRIK5, P3H1, C1QB, KYAT1, SCN9A, FDPS, ACHE, CES1, RPL19, PLD1, IDE, ALDH1A1, IFNAR2, MMP3, PIN1, PIK3CD, ACP1, DHPS, PLA2G2D, EIF2S3, DLD, HAGH, ADCYAP1, FKBP3, ISYNA1, MYH14, DDAH2, PAFAH1B1, SLCO2A1, GABRR1, CTDSP1, MT-ND5, CHRFAM7A, OPRK1, KLK1, C1R, PCYT1A, ITGB2, MMP1, ADRA1A, FARSA, PIK3CG, NPR1, NIT1, RYR1, DNTT, CDK5R1, ASRGL1, EPHB2, VTN, HTR2C, CASK, PSMA1, CDH5, CRH, TNF, RDH5, GCLM, MME, ATP8A1, INSR, RTN4R, SAT1, IDH2, PPP2R1A, PPAT, SMAD2, UQCRFS1, PLIN3, PLK1, SLC12A3, LCK, SIGMAR1, IL1B, TTR, SLC6A3, MYH11, SLC35D1, SV2A, SLC22A3, SLC16A3, SLC25A18, PSMD2, SOAT1, FLT1, DLG4, LGALS9, ACTR2, RNASE4, PFN1, CD33, DSTN, VCAN, PKIA, SLC4A8, PPBP, HRAS, P4HA1, MDH1, NAGA, CTSF, RXRG, PRTN3, NTSR2, ACP3, RRM2, CHRNG, AMPD1, DMPK, TBXA2R, PIPOX, MET, PDE11A, SCN1A, UROD, SLC36A1, CD4, LRAT, IARS2, IARS1, NR1I3, FHIT, NRIP1, HTR4, COX8A, NCAN, KCNJ3, AASS, SCN10A, ADRA2C, KIF5B, DAPP1, TOP1, FGF2, TOP2B, CS, ARPC5, ERBB2, MR1, KRT7, ALOX15, PFN2, ME3, SEC14L4, CHD1, CYP1B1, ART1, LGALS1, FCER1G, DHFR, NDUFAB1, CYP27B1, HMGB1, PROCR, HIBCH, MT-CO3, CD86, SLC4A5, RBP1, PGLYRP3, SLC25A32, EPX, SELP, PSMB4, AKR1C2, ARF6, CYP2A6, FGFR3, GABRR2, SCPEP1, ARF1, PDPK1, ADCY2, PIK3R1, ALDH18A1, SLC1A6, CRABP2, TUBB4B, HTR3A, VCAM1, PLCL1, PGD, DAO, GRIA2, CDK15, DCN, NAGK, LIPT1, PEBP1, PLAU, CHRM5, LDLR, VIM, FLT4, CD209, HDAC4, TUBA4A, IDO1, WARS1, PECR, CGA, CYTH2, GP9, TYRO3, MSRB1, CYP3A4, RPL11, DBI, MAPK10, VAMP2, ASGR2, HTR2B, PTGER2, RHEB, FCGR3B, FKBP1A, GAD2, SMPD4, POU5F1, IFNG, SMARCA5, HPRT1, S100A12, ECH1, NADSYN1, PON3, GNAI1, MMP9, GRM4, PAM, NPY, GLRB, OPRD1, SIRT5, SLC4A4, AFG3L2, OPLAH, ADH7, KCNMA1, SIAH1, KCNN4, PHGDH, NUDT9, NDUFB7, CYP3A7, CHRNA2, FNTB, NAT1, VLDLR, RNASE2, HRH2, C1QC, SCNN1A, IL11RA, MMP24, ACVRL1, CDK2, ARG1, HGS, TNK2, NOS1, GCDH, SIGLEC7, CHRM3, HADHA, TARS1, PUM1, CACNA1C, TRAPPC3, PDE3A, ADAM28, KCNN2, CNR1, PARK7, CREB1, PCSK1, CACNA1B, POLK, HAO1, DOT1L, TRAPPC2, GLYAT, HSD17B11, MDH2, KYAT3, CAD, ATOX1, DGKD, CD3D, CTH, SRPK2, PRKCI, TUBB1, GPT, RABGGTB, ALDH2, CMPK1, PDE3B, HMOX2, HTR7, REN, CHRNA1, TRDMT1, PROS1, GPX4, ACSL3, PRKCB, SLC38A3, ADH6, CA12, IL2RG, PDHA2, SLC25A4, IMPA2, POMC, TOP2A, DCPS, CYGB, PDE9A, CDC25B, GRIN3A, GRIN2C, RNGTT, PRDX6, GNAT1, ACOX1, RAB8B, ALAD, MTOR, SOD1, NEU1, SYTL4, ME1, OMP, GSK3B, PDHA1, TST, TUBB4A, CA8, ABCA1, SDSL, ENOPH1, RAB5A, NSF, FNTA, GRM7, DGUOK, GART, RET, HSD17B1, XRCC4, PLCD1, MGST2, CD1A, CYC1, TRAPPC5, TLR9, C1S, AURKB, FADS1, METAP2, NPPB, PLEKHA1, KCNK3, SEC14L2, RPL26L1, P2RY2, TRPV1, CRP, GRIK3, ADORA2A, SLC25A10, LCMT2, FCGR3A, PGGT1B, GRID2, TF, IFNAR1, SCNN1B, CD55, SPTLC1, MERTK, PPA1, PPP3R2, ESR1, MAPKAPK3, RPL15, AMY2A, CALCR, CLCNKA, AQP1, PLA2G2A, ADAM33, SLC22A7, LGALS3, PDXP, DHCR7, GSTP1, GAPDHS, MAN1B1, AADAT, MC2R, ENPEP, SLC6A4, IMPDH1, TUBD1, SEC14L3, HIF1AN, RAC1, NAGS, HTR1D, ABCG2, RB1, POLA2, PRKACA, DHRS4, TNFSF11, SULT1B1, ADRA2B, MIF, VEGFA, ABCA6, CYTH3, ETFDH, RCVRN, CD59, RETN, LHCGR, PHYH, VDR, MCFD2, ABL1, COX5B, RORB, AKT2, NAE1, FCER1A, PNPO, NQO1, PF4, FFAR1, ACCS, BBOX1, PSMB2, UBE2D2, ATP5F1B, PRDX5, CNR2, ADK, MTHFR, IL3, METAP1, PKLR, CHRNE, PDE4B, PPP2R2A, SCN4A, CMA1, P2RY12, TPMT, SFTPD, HTR6, FGG, VDAC3, FGFR4, NMNAT1, PDE4A, ARG2, CYP2R1, MVK, REG1A, GRIK4, DNASE1, TNFRSF1B, SRC, NFKB1, HDAC2, PSMB3, VCP, SNX3, SLC44A4, MED1, UBB, TPH1, TUFM, ELSPBP1, DHRS11, ROCK2, CYP11B1, CCL20, ANPEP, SOAT2, ADI1, PPP1CC, FECH, RENBP, GRM2, IFNB1, RLBP1, DGKA, TTPA, SIRT3, ADORA1, ASPA, CCND1, RBP3, AVPR1B, EPRS1, BCAT1, IMPA1, TK1, IMPDH2, ACAA1, OPN4, CHRNB2, PTGER1, RDH14, MB, CD46, CASP1, SLC13A1, KAT2B, FARS2, SLC18A2, RARB, IRAK4, AXIN1, S100A2, NFE2L1, PAH, IL5, RTCB, ACY1, HDAC3, SUMF2, ZAP70, MAN2A1, GSS, GLRA2, SIGLEC1, CKM, PTPRB, CLPS, MAPK14, PTGS1, PFKFB4, QDPR, MTNR1A, PSMA3, SLC25A2, PKM, SSTR2, DPP6, SUCLA2, ALDOB, ATP5F1A, GLUD1, PSMA6, CRYZ, ACAN, BHMT, IDH3G, PITPNA, UNG, PDXK, CACNA1I, SNU13, CDK4, SLC5A7, COMP, POLA1, UQCRC1, PYCR3, ABCB4, GABRB2, SLC25A5, CHRNA5, PC, NARS1, LIPF, SHBG, HSD11B1, CHRM4, CEACAM1, ADH1A, ADCY5, HSPA1A, GM2A, GSPT1, CYP2C8, FYN, RAMP1, UPP1, GSTA4, FPR1, ACACA, HLCS, GRIN1, GRIN2D, PDE6H, MAP2, APOA2, IL6, TNFSF13B, NR1H2, CYP19A1, SLC51A, PNLIP, CCNA2, CTRB1, SLC3A1, HS3ST3A1, PRKAR2B, KLK7, LALBA, GLP2R, PRKCA, EDNRA, SKP1, RARA, GRIK1, HTR2A, CYP2J2, UPP2, FKBP1B, PRMT1, IDH1, RPL37, TLR2, FABP1, GLUL, RHO, CHRNB1, IDH3A, APEX1, TARS2, TH, GGPS1, RPIA, PLA2G4A, SLC19A3, HLA-DQA2, CDK7, LRP2, AQP4, ADRB2, CDK16, AHCY, SLC12A2, ANXA3, CPB1, DARS1, PLA2G6, TAT, FARSB, COX7A1, CTSB, SLC16A1, ALPL, IFNGR2, GSTA1, SLC7A8, TGFB3, ALDH5A1, ESR2, LIAS, SMS, FOLH1, TMLHE, DNMT1, KDR, CSNK1G2, AMHR2, CYP1A2, SAR1B, COL2A1, DRD5, RAMP2, RXRA, SLC10A1, SI, PTGDR, CHRM1, F13A1, ATP6V1B2, HSP90B1, KCND3, TGFB1, MS4A1, ADRB3, ISG20, MAPK12, PCK1, ABCB1, CYP11A1, CYP51A1, RPL23, GLRX2, MAPK9, MAPKAPK2, TGM4, CD3G, AARS1, CYP11B2, GRB2, MSRA, CRABP1, ARSA, PSAP, GFPT2, EPHA7, CACNA1H, COX5A, PRSS1, PTGFR, SLC29A1, LSM6, RFC5, UCK2, FASN, HEXB, BPHL, PDHB, PRDX2, GJA1, MBL2, GNAS, MYH7, CYP3A5, TSHR, GLT6D1, ACO2, SERPINA7, BCAT2, KAT2A, IGFBP7, GABRB1, FABP7, CYP24A1, PDE6G, GLP1R, IKBKB, KRAS, GLS2, SLC16A6, UBA1, TAS1R2, GAD1, CDK9, ADAM17, SCNN1G, TGM2, SLC9A1, GPT2, OPRM1, RAB11A, CSF1R, NFKB2, ICAM1, FPGS, PLOD3, MDP1, B3GAT1, BCHE, SLC1A1, CASP3, PROC, FGF9, NR5A1, NPY2R, S100P, GAA, CACNB3, DHFR2, GMPS, SRR, HSP90AB1, PDGFRA, STK17B, HMGCS1, RPS6KA4, NR3C1, HDAC1, COX7C, YARS1, CALR, ACSS2, SDHB, HCN2, HPGDS, SAT2, GATB, PPARD, HNF4G, HSD17B7, NCOA2, TRIM13, NAT2, CDK6, TGFBR1, TRAPPC6B, ATP7A, TRAPPC6A, ITGA4, PREP, CFB, MMP17, IL1R1, INS, SCTR, SRM, MT-CO2, PPP2CB, DYRK1A, PPIB, RHOA, PGAM2, MAT1A, PDE4D, TLR7, SCN3A, SNAP25, GHRHR, CCKAR, RORA, GRK3, PPIG, ATP7B, CXCR4, CASP7, RNASE1, TUB, CSK, MYL6B, GRIA1, DHODH, EGFR, NAMPT, MMP13, EGLN2, WEE1, RPL10L, S100A11, PLA2G10, PTK2B, PPCDC, TRAPPC4, RPS6KA5, SPTLC2, GRIK2, KDM5D, PDE5A, SSTR1, CDO1, CKS1B, GSR, BST1, IGF2R, SULT1E1, RAE1, ACP5, YES1, ATP6V1A, CTLA4, SERPIND1, SETD7, IL12B, HBG1, COL1A2, TGFBR2, CA2, SUCLG1, ACOT13, CDK8, CTNNA1, ADRA2A, CAST, CDK5, GPX7, GRM3, PPP3R1, NARS2, PTH1R, B2M, SLCO4A1, PLOD2, SDC2
Column: srep09463-s1.xls-Radix_Glycytthizae-Symbol
Caption: Supplementary InformationTable S1

Paper: PMC4377576 (part 2 of 2)
